Paper: PMC2741690
Gene lists read by software from the paper's tables and supplementary files (Rummagene). Names were converted to human gene symbols, whatever the organism studied; row order is not kept.

Column: v1.xml-Table-Cancer
Genes (5): PAX8 PAX5 PAX9 PAX2 MET
